Gene lists read by software from the paper's tables and supplementary files (Rummagene). Names were converted to human gene symbols, whatever the organism studied; row order is not kept.

Genes (7): GRIA2, GRIN1, HDAC1, HDAC10, MAP2, NEUROD1, SP1
Column: 41398_2025_3709_MOESM2_ESM.xlsx-Sheet1-Table_S1_Primers_used_in_manuscript

Genes (2304): AACS, AAMDC, ABCA12, ABCB1, ABCB7, ABCD2, ABCD3, ABCD4, ABCF2, ABHD17A, ABHD17B, ABHD2, ABHD5, ABHD6, ABHD8, ABTB3, ACADSB, ACBD7, ACER2, ACER3, ACSS2, ACY1, ADAM15, ADAM23, ADAM9, ADAMTS14, ADAMTS19, ADAMTS3, ADAMTS4, ADAMTS7, ADAMTS9, ADAT1, ADGRA2, ADGRG6, ADGRL2, ADGRL3, ADI1, ADIPOR1, ADM, ADNP2, ADO, ADPRS, ADRA2A, AFF1, AFG2A, AGGF1, AGPAT3, AGPAT5, AGPS, AHCTF1, AHCYL1, AIDA, AIG1, AIMP1, AK1, AKAIN1, AKAP10, AKR1B1, AKT1, AKT2, ALDH18A1, ALDH1A3, ALDH6A1, ALDH7A1, ALG10, ALG12, AMD1, AMMECR1, AMOT, AMOTL2, ANAPC7, ANGPT2, ANGPTL2, ANKRD13A, ANKRD28, ANKRD44, ANKRD52, ANKRD9, ANLN, ANO8, ANP32E, ANTXR2, ANXA4, ANXA5, ANXA7, AOPEP, AP1S2, AP1S3, AP3B1, AP3S1, AP4E1, APAF1, API5, APLNR, APOLD1, APPL1, APPL2, AQP1, ARB2A, ARF1, ARF5, ARF6, ARHGAP11A, ARHGAP11B, ARHGAP24, ARHGAP28, ARHGAP29, ARHGAP31, ARHGAP6, ARHGEF18, ARHGEF2, ARHGEF26, ARHGEF39, ARHGEF40, ARHGEF7, ARID2, ARID4B, ARK2N, ARL1, ARL13B, ARL14EP, ARL6, ARL6IP1, ARL6IP6, ARMC1, ARPC3, AS3MT, ASAP1, ASAP2, ASCL1, ASF1B, ASPH, ASPM, ASRGL1, ATAD2, ATAD3A, ATAD5, ATG14, ATG4A, ATL3, ATOH8, ATOX1, ATP11B, ATP13A3, ATP1B1, ATP5PB, ATP5PO, ATP8A2, ATP9A, ATRIP, ATXN1, ATXN1L, AURKA, AURKB, AZIN1, B3GLCT, B3GNT5, B4GALT4, B4GALT5, B4GALT6, BAMBI, BARD1, BASP1, BAZ1A, BAZ1B, BCAP31, BCAT1, BCL2L12, BCLAF1, BDH2, BEGAIN, BEND5, BEND6, BHLHE22, BICC1, BICD1, BIRC5, BLM, BMAL1, BMP2K, BMP4, BMP7, BNIP2, BNIP3L, BPGM, BRCA1, BRCA2, BRD7, BRI3BP, BRIP1, BROX, BTBD1, BTN2A2, BUB1, BUB1B, BUD13, BZW1, BZW2, C11orf96, C12orf60, C17orf58, C1QL1, C1orf198, C1orf21, C21orf58, C21orf91, C4orf33, C4orf46, C5, C5orf34, C6orf47, C6orf62, C7, C8orf33, C9orf40, CA10, CAAP1, CABLES2, CABYR, CACFD1, CACNA2D1, CACNG4, CACYBP, CADM1, CADM2, CADM4, CALD1, CALM2, CALM3, CALML4, CAMK4, CAMTA1, CAPN2, CAPRIN1, CAPZB, CARHSP1, CASP3, CASP6, CASP8AP2, CASTOR2, CAVIN4, CBFA2T2, CBR4, CBX1, CBX2, CBX3, CCDC126, CCDC134, CCDC138, CCDC14, CCDC15, CCDC150, CCDC18, CCDC186, CCDC3, CCDC34, CCDC47, CCDC50, CCDC51, CCDC68, CCDC71L, CCDC80, CCDC88A, CCDC91, CCL2, CCNA2, CCNB1, CCNB1IP1, CCNB2, CCNE1, CCNE2, CCNF, CCNG2, CCNI, CCNJ, CCNJL, CCNY, CCP110, CCSAP, CCT2, CCT6A, CD200R1, CD2AP, CD83, CDC14B, CDC20, CDC25A, CDC25B, CDC25C, CDC27, CDC42, CDC42BPA, CDC42EP3, CDC42EP4, CDC45, CDC5L, CDC6, CDCA2, CDCA3, CDCA5, CDCA7, CDCA7L, CDCA8, CDH11, CDH2, CDH24, CDHR1, CDK1, CDK16, CDK19, CDK2, CDK2AP1, CDK5RAP2, CDK6, CDKAL1, CDKN1B, CDKN2AIP, CDKN2C, CDKN3, CDT1, CEBPZOS, CENPA, CENPC, CENPE, CENPF, CENPH, CENPI, CENPK, CENPL, CENPN, CENPO, CENPQ, CENPU, CENPW, CEP128, CEP131, CEP152, CEP162, CEP192, CEP20, CEP295, CEP44, CEP55, CEP57, CEP57L1, CEP63, CEP70, CEP78, CEP89, CEP97, CERK, CERS6, CFAP418, CFL1, CFL2, CHAF1A, CHAF1B, CHD7, CHD9, CHEK1, CHEK2, CHGA, CHM, CHML, CHORDC1, CHPT1, CHRFAM7A, CHRM3, CHST11, CHST15, CHSY1, CHTF18, CIB2, CILK1, CIP2A, CIT, CKAP2, CKAP2L, CKAP5, CKB, CKS1B, CKS2, CLEC2D, CLGN, CLINT1, CLMP, CLOCK, CLSPN, CLSTN2, CLTA, CNEP1R1, CNIH1, CNKSR3, CNN2, CNN3, CNOT2, CNOT6, CNOT6L, CNTLN, CNTN1, CNTNAP5, CNTRL, COA5, COCH, COG6, COL4A1, COLEC12, COMMD2, COMMD4, COMTD1, COPS2, COQ7, CORO1A, CPAP, CPD, CPE, CPEB4, CPLX1, CPNE3, CPSF6, CPSF7, CRABP1, CRABP2, CREB1, CRISPLD1, CRKL, CSDE1, CSE1L, CSNK1A1, CSNK1G3, CSRP1, CSRP2, CST3, CSTF2T, CTBP1, CTBP2, CTDSPL2, CTNNB1, CTPS1, CTSC, CTSF, CTTNBP2NL, CUL4A, CWF19L2, CX3CL1, CXADR, CXCR4, CXorf38, CYB5R4, CYBA, CYBRD1, CYGB, CYP1B1, CYP27A1, CYP2J2, CYP7B1, CYRIB, CYTL1, DACH1, DACT3, DAG1, DAP, DAPK1, DARS2, DAXX, DAZAP2, DBF4, DBF4B, DBN1, DCBLD2, DCHS1, DCLRE1A, DCLRE1B, DCLRE1C, DCN, DCP1A, DCP2, DCPH1, DCX, DDAH2, DDC, DDIAS, DDX11, DDX20, DDX21, DDX3X, DDX46, DDX47, DDX5, DDX6, DECR1, DEK, DENND1B, DEPDC1, DEPDC1B, DERA, DERL2, DEXI, DHFR, DHRS7, DHRS7B, DHTKD1, DHX36, DHX40, DHX9, DIAPH3, DICER1, DIRAS1, DISP1, DKK1, DLG2, DLGAP5, DLK1, DMD, DMXL1, DNA2, DNAJA1, DNAJB1, DNAJB11, DNAJC12, DNAJC13, DNAJC18, DNAJC9, DNMT3B, DOCK11, DOK4, DONSON, DPT, DPY19L1, DPY19L4, DPYD, DPYSL4, DR1, DRD2, DROSHA, DSCC1, DSE, DSN1, DTL, DTYMK, DUS2, DUSP12, DUSP4, DUSP6, DUT, DVL2, DYM, DYNC1I2, DYNLT3, DYRK2, DZIP3, E2F1, E2F2, E2F3, E2F7, EBAG9, ECHDC1, ECT2, EDN1, EED, EEFSEC, EFNA2, EFNB2, EFR3A, EGFLAM, EGFR, EGLN1, EHBP1L1, EHD1, EHD4, EIF1, EIF1AX, EIF2AK3, EIF2S1, EIF2S3, EIF3A, EIF4E, EIF4EBP2, EIF4G2, EIF5, EIF5A2, EIF5B, ELAC2, ELAVL1, ELAVL3, ELL2, ELMOD2, ELN, ELOVL1, EMILIN3, EML4, EML5, EMSY, ENHO, ENOSF1, ENY2, EOGT, EPB41, EPC2, EPDR1, EPHA7, EPHB2, EPHB3, EPHB4, EPS8, ERBB2, ERBIN, ERCC6L, ERGIC2, ERI1, ERO1A, ERV3-1, ESCO2, ESPL1, ESRRA, ESRRG, ESS2, ETAA1, ETFB, ETNK2, ETS1, ETV1, ETV4, ETV5, ETV6, EVI5, EWSR1, EXO1, EXO5, EXOC6, EYA4, EZH2, F2R, F3, FAABTP, FAM110A, FAM111A, FAM111B, FAM114A1, FAM114A2, FAM117B, FAM133B, FAM13C, FAM163A, FAM167A, FAM168A, FAM174A, FAM181B, FAM199X, FAM222A, FAM241A, FAM241B, FAM3C, FAM76B, FAM89B, FANCA, FANCB, FANCD2, FANCE, FANCG, FANCI, FANCL, FANCM, FAR1, FARP1, FAXC, FBLN1, FBN2, FBP1, FBXL17, FBXO21, FBXO28, FBXO33, FBXO36, FBXO43, FBXO5, FBXO8, FCHO2, FDPS, FDX2, FECH, FEM1C, FEN1, FERMT2, FERRY3, FGD6, FGL1, FH, FHL2, FIG4, FIGN, FIGNL1, FIRRM, FKBP14, FKBP1A, FKBP4, FKBP5, FKBP7, FLAD1, FLNA, FLRT3, FMN2, FMNL2, FMR1, FNBP1L, FNDC4, FNDC5, FNTA, FOXM1, FOXN3, FOXRED1, FRMD6, FRS2, FRYL, FRZB, FSCN1, FSTL1, FUBP1, FUBP3, FUNDC1, FURIN, FUS, FUT9, FXR1, FXYD6, FZD2, FZD7, G2E3, GABPB1, GAL, GALM, GALNT1, GAMT, GAREM2, GART, GAS2L3, GATA2, GCDH, GCH1, GDAP1, GDAP2, GEMIN4, GEMIN8, GEN1, GET3, GFPT1, GFUS, GGH, GGNBP2, GINS1, GINS2, GINS3, GINS4, GIPC1, GJC1, GJD2, GK, GK5, GLDN, GLIPR2, GLO1, GLRX, GLRX3, GLS, GLYATL2, GM2A, GMCL1, GMFB, GMIP, GMNN, GMPPB, GNAI3, GNPDA2, GNRH1, GOLGA7, GOLT1B, GORASP2, GOT1, GOT2, GPATCH11, GPBP1, GPC6, GPCPD1, GPD2, GPR137B, GPR137C, GPR155, GPR161, GPR19, GPRIN1, GPX7, GRK6, GRWD1, GSDME, GSK3B, GSKIP, GSPT1, GSTO1, GTF2A1, GTF2A2, GTF2E1, GTF2E2, GTSE1, GUCY1A1, GULP1, GUSB, GXYLT1, GXYLT2, H1-10, H1-2, H1-3, H1-4, H1-5, H1-6, H2AC11, H2AC12, H2AC13, H2AC14, H2AC15, H2AC16, H2AC17, H2AC20, H2AC21, H2AC4, H2AC6, H2AC7, H2AC8, H2AX, H2AZ1, H2AZ2, H2BC11, H2BC12, H2BC13, H2BC14, H2BC15, H2BC17, H2BC18, H2BC21, H2BC26, H2BC5, H2BC9, H3-3B, H3C1, H3C10, H3C11, H3C12, H3C13, H3C2, H3C4, H3C6, H3C7, H3C8, H4C1, H4C11, H4C12, H4C13, H4C16, H4C2, H4C3, H4C4, H4C5, H4C8, H4C9, HADH, HAND2, HASPIN, HAT1, HAUS1, HAUS2, HAUS4, HAUS5, HAUS6, HAUS8, HCFC2, HCN2, HDAC9, HDHD2, HDX, HELLS, HELZ, HHEX, HIF1A, HIP1R, HIPK2, HIRIP3, HJURP, HLA-C, HLA-E, HLTF, HMGB1, HMGB2, HMGB3, HMGN1, HMGN2, HMGN3, HMMR, HNRNPA0, HNRNPA1, HNRNPA2B1, HNRNPA3, HNRNPAB, HNRNPDL, HNRNPF, HNRNPH1, HNRNPK, HNRNPL, HNRNPM, HNRNPU, HOMER3, HOXC8, HOXD4, HP1BP3, HPCAL1, HPF1, HPGD, HPSE, HSD17B11, HSD17B4, HSP90AA1, HSPA12A, HSPA14, HSPA2, HSPA8, HTR1E, HUNK, IBTK, ICMT, ID3, IDE, IDH1, IDH2, IFFO1, IFIT5, IFT25, IFT43, IFT56, IGF2BP3, IGFBP2, IGFBP4, IGLON5, IGSF3, IKBIP, IL11RA, IL17RD, IL20RA, IL7, ILF2, ILKAP, IMPA2, IMPACT, INCENP, INPP5A, INPP5F, INSM2, INTS9, IPO5, IPO7, IQGAP1, IQGAP3, IRS2, ISL1, ISLR, ISOC1, ITCH, ITGA1, ITGA9, ITGAV, ITGB1, ITGB3BP, ITGB8, ITPR2, ITPR3, IVNS1ABP, JADE2, JMY, JPH1, KALRN, KANK2, KANTR, KCNAB3, KCNK1, KCTD1, KCTD12, KCTD3, KDM1A, KDM7A, KHDRBS1, KIAA0586, KIAA1143, KIAA1586, KIF11, KIF14, KIF15, KIF16B, KIF18A, KIF18B, KIF20A, KIF20B, KIF21A, KIF22, KIF23, KIF24, KIF2C, KIF4A, KIFC1, KIZ, KLF12, KLHDC3, KLHL13, KLHL24, KLHL25, KLHL28, KLHL5, KLLN, KNL1, KNSTRN, KNTC1, KPNA2, KPNB1, KREMEN1, KRR1, KTN1, LAMP2, LAMP5, LAMTOR3, LAPTM4A, LAPTM4B, LARP4, LAS1L, LAYN, LBH, LCP1, LDHA, LEMD3, LEO1, LEPR, LGR4, LHFPL2, LIFR, LIG1, LIG4, LIMA1, LIMCH1, LIMS1, LIN52, LIN54, LIN9, LINGO2, LITAF, LIX1, LMAN1, LMBRD2, LMF2, LMNB1, LMNB2, LMTK2, LNPEP, LNPK, LNX1, LPCAT2, LPGAT1, LPIN1, LPP, LRCH1, LRCH2, LRIG3, LRP12, LRP4, LRR1, LRRC20, LRRC42, LRRC45, LRRC58, LRRC8C, LRRN3, LSM11, LSM8, LTN1, LUM, LURAP1L, LY6G5B, LYL1, LYN, LYPD6, LYPLA1, LYRM4, LYSMD4, LZIC, LZTFL1, LZTS1, MAB21L2, MACROH2A1, MAD2L1, MAFF, MAGI1, MAGI3, MAGOHB, MAML1, MAN1A1, MAN2A1, MANEA, MAP2, MAP2K6, MAP3K1, MAP3K2, MAP3K20, MAP3K7, MAP4K2, MAP4K5, MAPK1IP1L, MAPK8, MAPK9, MAPKAP1, MAPKAPK2, MARCKS, MARCKSL1, MASTL, MATR3, MBNL3, MBOAT2, MBTD1, MBTPS2, MCCC1, MCL1, MCM10, MCM2, MCM3, MCM4, MCM5, MCM6, MCM7, MCM8, MCMBP, MCU, MCUB, MDC1, MDFI, MDK, MED1, MED11, MED13, MED14, MED21, MED27, MEGF9, MEIS2, MELK, METAP1, METTL4, METTL9, MEX3C, MEX3D, MFAP2, MFAP3, MFAP4, MFGE8, MGAT5B, MGLL, MIB1, MICAL1, MICAL2, MICU1, MID1, MIER3, MIMS2, MIS12, MIS18BP1, MITF, MKI67, MKKS, MLH1, MMP2, MMS22L, MMUT, MND1, MNS1, MORC3, MORC4, MPC1, MPHOSPH9, MPLKIP, MPP1, MPV17L2, MRAP2, MRE11, MRGBP, MRPL18, MRPL19, MRPL37, MRPL42, MRPL47, MRPS12, MRPS16, MRPS21, MRPS28, MSANTD2, MSH2, MSH6, MSI1, MSI2, MSRB2, MTBP, MTDH, MTERF3, MTF2, MTFR1, MTFR2, MTHFD1, MTHFD2, MTMR4, MTR, MTRF1L, MTSS1, MVB12A, MVK, MXRA7, MYB, MYBL2, MYCBP, MYEF2, MYH10, MYH15, MYO19, MYO1B, MYO1C, MYO1E, MYO6, N4BP2L1, NAA15, NAA20, NAA50, NAA60, NAALAD2, NAB1, NAGPA, NAIP, NANOS1, NAP1L4, NASP, NAT1, NAV2, NBEA, NBEAL1, NBL1, NBPF15, NCALD, NCAM2, NCAPD3, NCAPG, NCAPG2, NCAPH, NCAPH2, NCBP1, NCK1, NCK2, NCKAP5, NCLN, NCOA2, NCOA3, NDC1, NDC80, NDE1, NDFIP2, NDRG2, NDUFAF4, NDUFAF5, NECTIN3, NEDD1, NEFH, NEFL, NEIL3, NEK1, NEK2, NEMP2, NES, NEURL1B, NEUROD1, NFIA, NFIB, NFYB, NFYC, NHEJ1, NHLRC2, NID1, NID2, NIF3L1, NIN, NIPBL, NKAIN1, NKAPD1, NKX3-1, NMU, NOCT, NPAT, NPIPB3, NPTX2, NPY, NPY2R, NR0B2, NR1D2, NR2F1, NR4A2, NRCAM, NREP, NRF1, NRG1, NRIP1, NRM, NRTN, NSD2, NSF, NSG1, NSG2, NSUN4, NT5DC1, NT5DC2, NTAQ1, NUCKS1, NUCLEOLIN, NUDT1, NUDT12, NUF2, NUMB, NUP107, NUP153, NUP155, NUP37, NUP42, NUP43, NUP54, NUP58, NUP62, NUSAP1, NXT2, OAS3, OBI1, OCIAD2, OGFRL1, OIP5, OLFM3, OLFML1, ORC1, ORC2, ORC3, ORC6, OSBPL3, OSBPL5, OSBPL8, OSER1, OSGEP, OSTM1, OTUD6B, OTUD7B, OTULINL, OXR1, OXSR1, OXTR, P2RY6, PABIR2, PABPC4L, PAFAH1B2, PAIP1, PAK2, PAK3, PALM2AKAP2, PANK3, PANX1, PAPOLA, PAPSS2, PAQR3, PAQR4, PARD3B, PARP4, PARP8, PARPBP, PAX5, PAXBP1, PAXIP1, PAXX, PBK, PBRM1, PCDH18, PCGF5, PCGF6, PCLAF, PCNA, PCOLCE, PCTP, PDCD10, PDCD6, PDCL, PDE11A, PDE4B, PDE4D, PDE7A, PDE8A, PDGFRB, PDIA5, PDIA6, PDK1, PDK3, PDLIM4, PDLIM5, PDS5A, PDZD2, PEAR1, PEPD, PER3, PERP, PEX12, PFAS, PGAM1, PGBD1, PGF, PGGT1B, PGK1, PGM2, PGM3, PGP, PHACTR2, PHACTR4, PHAX, PHETA1, PHF20L1, PHF6, PHGDH, PHIP, PHTF2, PHYHIPL, PI15, PI4K2B, PIAS4, PIF1, PIGA, PIGW, PIGY, PIK3R3, PIMREG, PIP4K2C, PITPNA, PITPNB, PKD2, PKHD1, PKMYT1, PKN3, PLA2G15, PLAA, PLCB1, PLCB4, PLCL2, PLCXD3, PLD5, PLEKHA2, PLEKHA5, PLEKHA8, PLEKHB2, PLEKHF1, PLEKHG2, PLEKHG3, PLEKHG4B, PLEKHO1, PLEKHO2, PLIN2, PLK1, PLK4, PLPPR3, PLPPR4, PLRG1, PLS1, PLSCR1, PLXNB1, PLXNB2, PLXND1, PM20D2, PMEPA1, POC1B, POLA1, POLA2, POLB, POLD1, POLDIP2, POLE, POLE2, POLE3, POLQ, POLR2B, POLR2D, POLR2M, POPDC1, POPDC2, PPA2, PPFIBP2, PPID, PPIG, PPIH, PPM1B, PPM1D, PPM1E, PPP1CB, PPP1R14B, PPP1R16B, PPP1R3C, PPP2R5C, PPP2R5E, PPP3CA, PPP4R2, PPP5C, PPP6C, PPP6R3, PRADC1, PRC1, PRDM1, PRDM5, PRDM8, PRDX6, PREB, PRELID2, PREP, PRICKLE1, PRIM1, PRIM2, PRIMA1, PRKAA1, PRKAA2, PRKAB1, PRKAR2B, PRKD3, PRKDC, PRMT3, PROX1, PRPF38A, PRPF40A, PRPS2, PRPSAP1, PRR11, PRR16, PRRG1, PRRT4, PRRX2, PRSS12, PRTFDC1, PSD3, PSIP1, PSMB6, PSMC3, PSMC3IP, PSMD12, PSMD14, PSRC1, PTAR1, PTBP1, PTEN, PTGES2, PTGFRN, PTGIR, PTK2, PTK7, PTMA, PTN, PTP4A3, PTPN1, PTPN20, PTPN4, PTPRB, PTPRK, PTPRR, PTTG1, PTX3, PXDN, PYGO1, QKI, QSER1, QTRT2, RAB11B, RAB13, RAB18, RAB27B, RAB35, RAB6A, RAB8A, RAB8B, RAB9A, RABL3, RAC1, RACGAP1, RAD1, RAD18, RAD21, RAD51, RAD51AP1, RAD54B, RAD54L, RAI14, RALBP1, RALGAPA2, RALY, RANBP1, RANBP17, RANBP9, RANGAP1, RAP1A, RAP1B, RAP2C, RAPGEF5, RASSF1, RASSF3, RASSF7, RASSF8, RAVER2, RB1, RBBP4, RBBP8, RBBP9, RBFOX2, RBL1, RBM15, RBM25, RBM27, RBM3, RBM38, RBM41, RBMS3, RBMX, RBMX2, RBP1, RBPJ, RCBTB1, RCC1, RCC2, RCN1, RCN2, RCOR2, RD3, RDX, RECK, RECQL, RECQL4, REEP4, REL, RELL1, RELL2, RELT, RERG, REST, RET, RETREG1, RETREG3, RFC1, RFC2, RFC3, RFC5, RFLNB, RFTN1, RFWD3, RFX7, RGL1, RGS12, RGS13, RGS2, RGS5, RHEB, RHNO1, RHOBTB3, RHOU, RIC1, RIMOC1, RIMS3, RIMS4, RIPK2, RLIG1, RMDN1, RMI1, RMI2, RMND1, RMND5A, RMP64, RNASE4, RNASEH2A, RND3, RNF122, RNF138, RNF141, RNF150, RNF152, RNF157, RNF166, RNF175, RNF38, RNF4, RNF6, RO60, ROCK1, ROCK2, RORA, RORB, RP2, RPA1, RPA3, RPL11, RPL15, RPL22L1, RPL26L1, RPL28, RPL37, RPL39L, RPL9, RPP25, RPP30, RPRD1A, RPS13, RPS6KA6, RPS6KB1, RPS9, RRM1, RRM2, RRM2B, RRN3, RRP36, RTF2, RTKN2, RTL1, RTTN, RUMY1, RUMY2, RUMY3, RWDD1, RWDD4, RYK, RYR2, S100A11, S1PR3, SAAL1, SAC3D1, SACK1D, SALL4, SAMD14, SANBR, SAP30, SAP30L, SAPCD2, SASS6, SAT1, SATB1, SBK1, SCAMP1, SCARA3, SCARB2, SCARF2, SCD5, SCFD1, SCG3, SCHIP1, SCLT1, SCRN3, SCYL2, SDC1, SDC2, SEC13, SEC23A, SEC24A, SECISBP2L, SELENOK, SELENOT, SEMA3A, SEMA5A, SEPHS1, SERINC2, SERINC5, SERP1, SERPINB6, SESN1, SESTD1, SETD7, SETX, SFMBT2, SFPQ, SFR1, SGCZ, SGK1, SGO1, SGO2, SGTB, SH3BGRL2, SH3BP2, SH3BP5, SH3D19, SH3GL3, SH3GLB1, SH3RF1, SH3TC1, SHARPIN, SHC3, SHD, SHF, SHISA2, SHQ1, SIPA1, SIPA1L3, SIRT6, SKA1, SKA2, SKA3, SKIC3, SKIDA1, SKP1, SKP2, SLAIN1, SLBP, SLC10A4, SLC12A2, SLC12A8, SLC16A3, SLC16A4, SLC16A7, SLC16A9, SLC18A1, SLC18B1, SLC1A5, SLC20A1, SLC25A10, SLC25A29, SLC25A3, SLC25A33, SLC25A40, SLC25A5, SLC26A2, SLC27A6, SLC2A1, SLC2A12, SLC2A13, SLC30A9, SLC35A4, SLC35D3, SLC35F3, SLC36A4, SLC39A10, SLC39A13, SLC39A6, SLC43A2, SLC43A3, SLC44A1, SLC44A2, SLC44A3, SLC45A3, SLC45A4, SLC47A1, SLC4A5, SLC4A7, SLC6A8, SLF1, SLFN11, SLIT3, SLITRK6, SLX4, SLX4IP, SMAD5, SMARCA5, SMARCC1, SMARCE1, SMC1A, SMC2, SMC3, SMC4, SMCHD1, SMCO4, SMIM10, SMIM20, SMIM26, SMO, SMTN, SMYD4, SNAI1, SNAI2, SNAP23, SNAPC1, SNN, SNRNP25, SNRNP48, SNRPA, SNRPE, SNX2, SNX25, SNX33, SNX6, SNX7, SOAT1, SOCS2, SOCS6, SORBS1, SORCS1, SORT1, SOSTDC1, SOX11, SOX4, SP1, SPAG5, SPAG9, SPAST, SPATS2, SPATS2L, SPC24, SPC25, SPCS3, SPDL1, SPIDR, SPOCK3, SPOPL, SPPL2A, SPRY2, SPSB3, SPSB4, SPTLC2, SPTSSA, SPTY2D1, SRBD1, SRC, SRD5A1, SREK1IP1, SRFBP1, SRGAP2, SRGAP2B, SRGAP2C, SRP9, SRPK1, SRPK2, SRPRA, SRSF10, SRSF2, SRSF3, SRSF6, SRSF7, SS18, SSPN, SSR1, SSR3, SSX2IP, ST13, ST3GAL3, ST3GAL6, STAC, STAG2, STAMBP, STIL, STK17A, STK26, STK3, STK38, STK38L, STK39, STK40, STMN1, STMN2, STRA6, STRBP, STS, STT3B, STXBP5, STXBP5L, SUB1, SUCLA2, SUGP1, SUMO1, SUPT16H, SUV39H1, SUV39H2, SUZ12, SVIL, SWAP70, SYF2, SYN2, SYNCRIP, SYNE2, SYNE3, SYNJ2BP, SYNPO2, SYT1, SYT16, SYT7, SYT9, SZRD1, TACC3, TAF12, TAF15, TAF5L, TAF7, TARDBP, TBC1D1, TBC1D31, TBC1D4, TBCE, TBL1XR1, TBX22, TBX3, TCAF1, TCEA1, TCEAL9, TCERG1, TCF12, TCF19, TCF3, TCF4, TCF7, TCFL5, TCHP, TCTN3, TDG, TDRD3, TDRD7, TDRKH, TEAD2, TEDC1, TEDC2, TENT4A, TES, TEX15, TEX2, TFAP2B, TFDP2, TGFBI, TGM2, TGS1, THAP5, THBS4, THEMIS2, THNSL1, THOC1, THSD7A, THSD7B, THUMPD3, TICRR, TIFA, TIGD3, TIMELESS, TIMM10, TIMMDC1, TIMP2, TIPE1, TIPIN, TJP2, TK1, TLCD4, TLX2, TMED5, TMEFF1, TMEM100, TMEM106B, TMEM106C, TMEM119, TMEM123, TMEM126B, TMEM135, TMEM169, TMEM192, TMEM218, TMEM229A, TMEM237, TMEM245, TMEM273, TMEM33, TMEM35A, TMEM44, TMEM51, TMEM97, TMEM98, TMEM9B, TMF1, TMOD2, TMOD3, TMPO, TMSB15A, TMTC3, TMTC4, TMX1, TNKS, TNNT2, TNPO1, TONSL, TOP2A, TOP3A, TOPBP1, TOR1AIP2, TOX3, TP53INP1, TPM4, TPP2, TPR, TPX2, TRA2B, TRAF2, TRAF3, TRAPPC8, TRIAP1, TRIB2, TRIM23, TRIM24, TRIM33, TRIM59, TRIM8, TRIP11, TRIP13, TRIQK, TRMT2B, TRMT6, TRUB1, TSLIG1, TSLIG3A, TSN, TSNAX, TSPAN11, TSPAN13, TSPAN6, TTF2, TTK, TTL, TTLL12, TTYH3, TUBA1B, TUBB, TUBB2B, TUBB4B, TULP3, TWIST1, TWSG1, TXNDC15, TXNDC16, TXNDC17, TYMS, U2SURP, UACA, UBA3, UBA6, UBALD2, UBE2C, UBE2D1, UBE2E3, UBE2F, UBE2G1, UBE2G2, UBE2H, UBE2K, UBE2L6, UBE2Q2, UBE2S, UBE2T, UBE3C, UBL4A, UBLCP1, UBR7, UBTD2, UBXN4, UGDH, UGP2, UHRF1, UNC5C, UNC93B1, UNG, UQCRQ, URB2, USF2, USP1, USP28, USP30, USP31, USP33, USP37, UTRN, VARS1, VASH2, VCAN, VIM, VIP, VKORC1, VLDLR, VMA21, VPS25, VPS36, VPS39, VPS45, VPS51, VRK1, VRK2, VSIG10, VSNL1, VSTM2A, VSTM4, VTN, VWA5A, VWA5B2, WARS2, WASL, WDFY1, WDHD1, WDR48, WDR53, WDR62, WDR76, WDR81, WEE1, WFS1, WIPF1, WNT6, WSCD2, WWC2, WWP1, XKR5, XKRX, XPO4, XRCC2, XRCC4, XRCC5, XRN2, YBX1, YEATS4, YIPF6, YOD1, YPEL2, YPEL5, YTHDC1, YTHDC2, YTHDF2, YTHDF3, ZAR1, ZBED5, ZBTB14, ZBTB18, ZBTB2, ZBTB33, ZBTB34, ZBTB38, ZBTB7C, ZC3H13, ZC3H4, ZC3H6, ZCCHC10, ZCRB1, ZDHHC22, ZDHHC3, ZDHHC6, ZEB1, ZFP36L2, ZFYVE16, ZGRF1, ZHX1, ZMYM1, ZMYND11, ZMYND19, ZNF100, ZNF106, ZNF107, ZNF117, ZNF124, ZNF136, ZNF140, ZNF143, ZNF148, ZNF189, ZNF197, ZNF207, ZNF217, ZNF260, ZNF273, ZNF28, ZNF280C, ZNF326, ZNF331, ZNF354C, ZNF367, ZNF385A, ZNF385D, ZNF439, ZNF440, ZNF449, ZNF480, ZNF486, ZNF518B, ZNF519, ZNF530, ZNF532, ZNF608, ZNF618, ZNF652, ZNF664, ZNF682, ZNF695, ZNF700, ZNF726, ZNF730, ZNF732, ZNF738, ZNF770, ZNF804A, ZNF821, ZNF85, ZNF850, ZNF90, ZNF93, ZNHIT6, ZRANB1, ZSCAN23, ZSWIM4, ZUP1, ZW10, ZWILCH, ZWINT
Column: 41398_2025_3709_MOESM3_ESM.xlsx-miR-137_down-Table_S2_Identification_of_differentially_expressed_genes_regulated_by_miR-137_in_BE_2_-M17_cells

Paper: PMC12627607 (part 1 of 2)
